Paper: PMC7308744
Gene lists read by software from the paper's tables and supplementary files (Rummagene). Names were converted to human gene symbols, whatever the organism studied; row order is not kept.

Column: mmc1.docx-1-Immune_Factor
Caption: Multimedia component 1
Genes (22): C5, CCL11, CCL2, CCL5, CXCL1, CXCL10, CXCL11, CXCL12, CXCL13, CXCL2, CXCL9, ICAM1, IL10, IL13, IL1RN, IL27, IL3, IL4, IL5, IL6, IL7, TREM1
